Paper: PMC12291769
Gene lists read by software from the paper's tables and supplementary files (Rummagene). Names were converted to human gene symbols, whatever the organism studied; row order is not kept.

Column: antioxidants-14-00822.nxml-Table_1-Gene_Name
Genes (5): CAT, HMOX1, NQO1, KEAP1, SOD2
